Paper: PMC11889678
Source: Rummagene, which extracts columns of genes from supplementary tables. Genes are given as human symbols even where the study used another organism, and not in the table's order.

Column: mmc1.pdf-1-Unnamed_0
Genes (11): ABO, APOA5, CFD, CHST9, DPT, FN1, HAGH, HS6ST1, OBP2B, PDIA5, ROR1

Column: mmc2.xlsx-Sheet1-Table_S1_78_Circulating_Proteins_Robustly_Associated_with_Pancreatic_Cancer_Identified_by_PWAS_Related_to_Table_1
Genes (79): ABO, ADGRF5, AKR1A1, ALDH3A1, AMY2A, AMY2B, APMAP, APOA5, ARFIP1, AZGP1, C11orf68, C1QL1, CACNA2D3, CBL, CBR3, CCL15, CD248, CFD, CHST11, CHST4, CHST9, COL6A2, CRYZ, CYB5D2, DPT, DTD2, ELANE, F7, FGFBP3, FGL1, FN1, FUT3, GBP2, GLRX, GSS, HAGH, HARS1, HDHD2, HP, HPGDS, HS6ST1, ID1, IGLL1, IL2RB, IL6ST, ISLR2, LINGO1, LIPN, LMAN2, NANS, NCF1, NID1, NPPB, NT5C, OBP2B, PCSK1, PDHX, PDIA5, PILRA, PRKCA, PSG3, PSG5, RETN, RNASE3, ROR1, S100A6, SHANK3, SLIT2, SPARC, SPHK1, ST13, ST3GAL1, TAFA5, TBCE, TLR3, TNFRSF11B, UCMA, UNC5D, XXYLT1

Column: mmc3.xlsx-Sheet1-Table_S3_SMR_results_for_proteins_with_significant_p-values_including_colocalization_metrics_Related_to_Figure_4
Genes (75): ABO, ADGRF5, AKR1A1, ALDH3A1, AMY2A, AMY2B, APMAP, APOA5, ARFIP1, AZGP1, C1QL1, CACNA2D3, CBL, CBR3, CCL15, CD248, CFD, CHST11, CHST4, CHST9, COL6A2, CRYZ, CYB5D2, DPT, DTD2, F7, FGFBP3, FGL1, FN1, FUT3, GBP2, GLRX, GSS, HAGH, HDHD2, HP, HPGDS, HS6ST1, ID1, IGLL1, IL2RB, IL6ST, ISLR2, LINGO1, LIPN, LMAN2, NANS, NCF1, NID1, NPPB, NT5C, OBP2B, PCSK1, PDHX, PDIA5, PILRA, PRKCA, PSG3, PSG5, RETN, RNASE3, ROR1, S100A6, SHANK3, SLIT2, SPARC, SPHK1, ST13, ST3GAL1, TBCE, TLR3, TNFRSF11B, UCMA, UNC5D, XXYLT1
